Gene lists read by software from the paper's tables and supplementary files (Rummagene). Names were converted to human gene symbols, whatever the organism studied; row order is not kept.

Genes (1161): PTPN18, POU2F1, P2RX7, IRAK1, CD38, HERC5, IL17REL, CMTM2, CRLF2, DCN, IFNA16, CHMP1A, SPARC, CUL3, HMGB1, PIK3CD, IL37, TNFSF13B, LIPA, MAP2K6, HCLS1, ARG1, CAV1, ASB15, GSTM1, CENPV, S1PR3, OTUB1, SYNJ1, SLC16A1, ELMO3, ANXA11, SPON1, CCR5, IL6, GDF5, CTF1, RIGI, CNFN, SNX9, GDF11, CD80, KHSRP, STAT4, XCL2, STAT5A, FAM3C, DZIP1L, EBI3, SETD2, LRP8, SPAST, CMTM8, CCP110, PTPN9, APOA2, VAV1, NLRC3, CASP1, BST2, AGT, DRD3, CEBPE, GBP1, TLR9, MR1, IL2RA, PGGT1B, CRKL, STX4, CXCL1, CARD11, AIDA, SCAMP5, IL17D, MSTN, QSOX1, CHID1, CRLF3, FSCN1, DOCK4, JAK3, CALM1, MAPK7, TLR1, IL1R2, RTN4R, S100A8, CD44, NLRC5, RTN4RL2, F2, TICAM1, GDF9, ZEB1, MAOA, COL1A2, CLNK, PXDN, NUDCD2, KARS1, CXCL12, FCER1G, SMIM3, MYOM3, HFE, IFNA8, MKKS, CDC7, MKNK1, MMP9, OPN1LW, ICAM1, CD83, SH2B1, KRR1, IL3, ASPDH, IL18, DAAM1, GRB2, IFNL2, MAPK14, LTBP1, FCER2, ROCK2, BIN3, NOG, FZD4, IL24, PER1, TLR5, ACTR3, UBASH3A, KLHL13, JUND, TPX2, PDCD6IP, ITGAM, HAUS3, PDCD2, E2F7, DUOX2, RHOA, CMTM1, HAUS7, IL10, MITD1, CLEC4E, USP8, TLR3, SVIL, EPOR, MAVS, MPL, CX3CR1, IL20RA, FOXL2, PDCD4, PRR5L, CCL1, NUDC, BMP8B, ADIPOQ, LARP6, CORO1A, PIM1, CCL4L2, BCL2L1, LZTS2, CXCL3, GPNMB, IL20, FOXN3, PSMB8, PIBF1, KIAA1143, DOCK2, MAPKAPK3, RASA1, FCGBP, PLK3, NOS2, RAPGEF1, DOCK10, ASB2, TP53, S100A9, STAT5B, KIF20B, GREM2, RAB40A, CCDC88B, KCTD1, ELMO2, AKAP6, DOCK5, DOCK9, CCL19, HK1, SOCS1, CNTF, TGFB1, ZNF654, PRC1, DDT, PELI1, GP1BA, PKNOX2, CCL11, IFNA17, CACNB2, BMP5, SEMA7A, DCTN3, FAM50B, IFNGR1, CCR1, VSTM1, CRYGD, ENTR1, ITGAX, CMTM5, MAPKAPK2, TAS2R13, MAP9, LRRC32, CHMP7, KLRB1, ITFG2, IL11RA, KLK6, NTNG2, ERCC6L, CHMP5, FLT3, PI3, GREM1, EPAS1, WNT3A, IDO1, FSD1, PDXP, NKX6-1, ELANE, LEPR, IL33, ITGB1, PRKACA, COPS2, CADM1, TNFSF14, IFNA2, BCL2, IL21, DOCK3, KLHL21, CD226, CD36, FBXO38, TRAF2, CCL17, ASB4, NFATC1, CCL14, IL3RA, VCAM1, ASB10, MACIR, CAMKV, CECR2, ZFYVE26, BTK, TRIM6, LRRC4, LCP2, TTC19, E2F8, OR1A2, PLEKHG3, CLEC5A, XPA, MCL1, GATA3, CCL22, LRRTM1, TEC, STMN1, CCL16, VPS4B, LEP, AURKA, CCL28, GHR, ASB9, ASB11, AREG, CCR2, KLRD1, CALM3, IL36G, IL17RD, IRF3, RNF41, GDF3, CYTL1, TRIM45, GAPDH, SULF2, PCSK5, LRRTM3, FLCN, PTPN14, CDC42, GPI, GLMN, IFIH1, UBB, IGF2BP1, PTPN2, UBC, BMP1, KITLG, MEGF6, C1QTNF4, SPPL2B, BMP2, RPS6KA5, MMP2, ITK, GDF2, STAT6, RFXANK, MOB1A, NAMPT, USB1, CEP55, INHBE, NFATC2IP, PRG2, SIGIRR, PTPRN, LITAF, PTAFR, HILPDA, ZNF675, FLRT3, NDRG2, GZMB, FGR, PTGER4, OPRD1, PLEKHA4, CXCR5, TNFSF12-TNFSF13, TAF9, CXCL5, EDN2, FABP4, SDC1, STAT2, LEFTY1, SECTM1, PTPN7, IL34, OSM, BCL10, SETX, CIAPIN1, IL17B, CXCL13, BAP1, INPPL1, CHMP2B, SON, STX3, STAM2, CCL5, MAP2K7, TNFSF4, PIK3CA, ADRB2, FFAR4, MUC1, GDPD3, PGAP6, PPBP, CCL21, GSTM5, CXCL2, RHOC, APOD, NMI, ROPN1B, PTX3, FOS, JRKL, KIF2B, SASH3, IL26, PAFAH1B1, UFSP2, PRPF40A, CLEC9A, RALY, JPH4, ATAD5, IL36B, S100A12, AVPR2, NDP, ITIH4, ZNF365, POU4F1, TYK2, IRF4, RAET1G, KLHL22, NFATC4, IL22RA1, CEBPA, EAF1, ASB16, HSD3B1, SYK, C17orf100, SH3GL2, RTKN, CSF2, CCL24, IFNA5, CCND1, KAT2A, TLR10, CIT, LRRC66, LRRC15, BMP15, CHUK, MRRF, GAN, CCL4, KIF20A, BECN1, CSF3, SHC1, SRGN, TGFB3, JAK2, NFKB2, FASTKD2, RAB11FIP4, SH2D3A, ZC3H12A, RIPK2, BMP3, MRGPRX2, WNT2, POMC, LRTM2, CHGA, LRRC19, DHX9, FOXF1, TNFSF10, GIT1, RORA, TLR6, APC2, AZI2, FGF2, IRAK2, CDC6, IL12RB1, MICAL3, CAB39, CCR8, IFNB1, GPR15LG, FAM3D, RHOU, PIK3R4, CCL7, IL15, HMOX1, AKT1, BMP7, CLCF1, GBP5, ANK3, CLEC6A, CSF1, IFI16, SFTPD, NFKBIA, ARL13B, CCL18, NODAL, IL18RAP, JUNB, FER, TAB3, IL9, CASP3, GPSM3, CNTROB, BTNL2, PKP4, CEBPD, MEFV, IL25, CEP131, SMAD3, ALOX5, TNFSF8, GDF1, CSK, NLRP3, CCL20, PTPRE, IFNL3, HAX1, BRCA2, ACE2, ELF1, NOX5, IL13RA2, FMNL1, MAP2K3, IL4, IL13, GABPB2, FN1, TRIL, IFNE, CLSTN2, RACGAP1, NR4A3, WNT7A, AURKC, NCAPH2, ULBP2, CCL2, CCL25, CHMP3, IL33R, OCLN, TIMP1, GSTM4, JUN, IL5, TNF, PARK7, KIF14, NDN, IL18BP, ERI2, SLC29A4, TUT4, A2M, IL36R, ARHGAP39, TIRAP, CHMP1B, PCIF1, MAPK8IP3, HCK, SNX33, IRS2, OXTR, VLDLR, U2AF2, MAPK8, PID1, CSF2RB, CD101, AURKB, KLRF2, LRRC3, CXCL16, BTN2A2, STAT3, CX3CL1, SIRT1, CISH, CDK9, IL27RA, KIFC3, CD86, S1PR1, LRRC4B, PRMT9, PRKACG, TMIGD2, VPS4A, UBA52, ADAM17, SASH1, KIF3B, CXCL11, HAVCR2, SOCS2, DESI1, PPP1R11, MYO19, IL31RA, IL23R, AAMP, PKN2, INHA, IFNA4, NRG1, TSLP, IFNA13, SLURP1, CDCA4, TSPAN31, LTB, CHMP4A, IGF2BP3, PML, IFNW1, IL6R, STAM, CRYBA1, AXL, ELMO1, CXCL10, STAMBP, IL1RAPL2, INS, YWHAZ, ZNF287, PCDH20, KIF4A, ZC3H15, TXK, TMEM102, TLR2, THAP11, IL22, HSPA8, IL6ST, IFNA6, F13A1, IL12B, IFNA21, IRF5, TIMP2, EFHC1, TREM2, B2M, INPP5D, F11R, CXCR4, BMP8A, KIF23, CALM2, PODN, MTUS2, LGR4, FASLG, NRP2, RSBN1, PALM3, FZD5, KLF4, SRC, ATG5, NUSAP1, NLRP12, IFNK, PLP2, ESM1, SH2B3, FUT9, EREG, FLRT2, CD55, LIX1, PTPN4, ZBTB24, FOSL1, CHAD, SLC11A1, POU4F2, SPTBN1, NFAT5, FFAR2, NINL, INAVA, OPN1MW, SRA1, MAPK11, DNHD1, GDF7, RNF113A, RASGRP1, PRKACB, GSTM2, PANX1, DET1, MAPKAPK5, ITGA4, ECM1, KIF18A, ASB5, CD96, SOCS3, CHMP6, LIF, KDELR1, UVRAG, DOCK6, NPTN, KIF13A, PTPN12, RGCC, CDCA8, TNFSF12, FCGR2B, TLR4, CD74, IFNG, TXLNA, AGTR2, DOK4, VEGFA, PTPN6, INHBA, FLOT1, ANXA1, GAB3, MAGEE1, IL1RAP, CKLF, RPS27A, CXCL9, LAMA5, CRLF1, ANLN, MIF, TMF1, CHRD, MMP3, NRP1, TRPV1, RAPGEFL1, BIRC6, NUP62, CXCL6, CD14, SKIL, THNSL2, UNC119B, DOCK7, SACK1D, OR2A4, BIRC5, ESPL1, IL17RB, AHCTF1, KIF4B, IL17RA, CMTM7, OPN1SW, F3, TNFSF18, DOCK8, ESRRA, MYC, DPYSL3, LEF1, RBM20, TWSG1, SOX2, BMP6, CSF1R, IL16, MYD88, PIK3R1, KDM5A, DDOST, GAS6, LRTM1, NOD2, CELF2, BBS4, CCR7, KLF7, ZFYVE19, C1QTNF3, IL36RN, NLRP7, NANOG, HGF, PTPN5, FAM76A, RNF128, TGFB2, IL11, SOD1, OPRM1, XPNPEP2, IQGAP1, MAPK13, NUMBL, CHMP2A, IL7R, CLC, RAB11A, TLR8, CKAP2, SRF, PPP1R13L, C21orf91, LBP, HSD3B2, CRB3, CD6, TLE5, GPRC5B, CRTAM, PODNL1, HSP90B1, RORC, IL5RA, DUOX1, EHD2, MME, IL17F, OLFM4, SCG2, YARS1, SPP1, PTGES, ECT2, LTA, CD2AP, SLC37A4, TNFAIP3, IFNA10, CMTM3, MAP10, IL12A, MATK, PIK3C3, IL21R, RARA, MSLN, LTF, PPEF1, CBL, SARNP, IL36A, IL1A, CSPP1, IST1, PF4, GPAM, MAPK3, ITGB2, CRACDL, SLC16A4, GIPC1, IL7, IL10RA, MAP2K5, SPSB2, IGF2BP2, IRAK3, PTPN20, HTR2B, RMDN3, SOCS5, LEFTY2, TAS1R2, FAN1, CSF3R, CDKN1A, TRAF3, CRK, GLI4, TNFSF13, FOXO3, FAM3A, FRYL, FFAR3, PRKCE, MSRA, GDF6, PPP3CB, TRIM44, NFATC2, CER1, PLK1, SPON2, SELE, CETN2, THPO, CMTM6, JTB, PIK3CB, SH3GLB1, CCL15, IL13RA1, ARL3, ACTR2, TNFRSF11B, RELA, STAT1, TIAM1, TRAFD1, RPS6KA4, KLHL9, TICAM2, GDF15, LIFR, TEX14, IL2, ALOX15, NYX, ORC6, GRN, UNC119, DBH, TWIST1, FPR1, PRTN3, VIM, BTN3A1, CD274, PTPN13, ASB3, CXCL14, IFNAR1, BAIAP2, RAB35, NFKB1, IL17A, GNAO1, CCL27, SMAD7, ANKRD2, TLR7, INHBB, TRPM4, IQCB1, ASB14, FLT3LG, AIF1, ROCK1, LINS1, IL2RG, TRIM36, CD4, IL18R1, BATF, CCL8, PIK3CG, KICS2, IL1RAPL1, RXFP3, EPB41, CNTFR, TRAF3IP2, TNFAIP6, BCL6, WNT1, FOXO1, CCL13, CHMP4B, OSMR, EPO, IL38, SNX18, PLA2R1, PRKCI, BGN, AGPAT2, TRAF6, PLA2G5, PRLR, SSTR5, RUNX1, BMP10, PTPRZ1, EPHB6, CHMP4C, ADAM15, GXYLT2, TBX21, AGPAT1, IFNA14, IL31, CFL1, IL1R1, TIMP4, TNFRSF1A, AIMP1, DRD2, IFNLR1, FOXP3, TNFSF9, IL9R, APC, F2RL1, CCL26, HSPD1, BAD, ASPN, IL1RN, LRRTM4, RPL6, IFNL1, CD28, KRAS, CD40LG, CCL3L1, NFAM1, MMP1, IL10RB, SHCBP1, TREM1, ANKRD53, DUSP11, ADRA2A, CIDEA, IL27, TNFRSF11A, MYH10, KIT, XCL1, NGRN, TYMS, MERTK, SOCS4, FNTB, EDN1, DOCK1, ADAMTS6, HIF1A, APOA1, IL19, MAF, PTGS2, PCGF2, SOCS7, RSAD2, RHOB, INHBC, SOCS6, FES, HHLA2, MALT1, IL4R, LRRC17, ABITRAM, IL22RA2, GSTM3, IL1B, ACP5, IL17RC, TNFSF11, LCN2, IL15RA, SCGB3A1, TBK1, JAK1, RAB40AL, PF4V1, IK, IL32, COL3A1, WNT5A, LURAP1, IFNA7, DLG1, IL23A, ZNF302, CUEDC2, RAB11FIP3, SAA1, TNFRSF9, CCL3, KLRF1, GDF10, MAP3K7, ASB18, RELB, AGBL5, LRRC4C, LRRC3C, HPF1, SLFN13, DNAJC8, RABIF, STX1A, FLRT1, PTPN23, SOS1, FAM3B, IL17C, MYH14, AANAT, SNPH, BCL2A1, CCL23, RTN4RL1, MEOX1, S100A13, ALDH1A2, CITED1, CMTM4, SEH1L, CSF2RA, ANGPT1, CENPA, CDC25B, CUL7, CD70, GAB2, CLEC1B, FOXH1, B4GALNT4, IL20RB, INCENP, ASB1, HSP90AA1, PIN1, DCTN1, SNRNP25, DOCK11, TNFSF15, EIF2AK2, MGAT5B, CBFB, IL2RB, FMNL2, ASB13, PTPN11, MPLKIP, CXCL8, TIA1, PTPRC, FYN, CNOT9, LILRA5, REL, IFNA1, LYN, PRKCZ, SCGB1A1, DENND1B, BMP4, MYH9, IRAK4, IL12RB2, ASB12, TNFRSF1B, POU5F1
Column: 41598_2024_85035_MOESM11_ESM.xlsx-Table_S3-Inflammation-related_Signatures_n_1176

Genes (223): LTBP2, HOXA5, FYTTD1, G0S2, PFKFB3, COL1A2, MFAP2, VIM, IGFBP3, SGCE, CDH11, IL6, PDGFRB, PALLD, JAM3, HSD17B6, CXCL12, HTRA1, MMP2, COL15A1, PLTP, CNN3, RPS6KC1, MMD, FRZB, TNFAIP6, TNC, HNMT, EHF, POSTN, DENND4B, TCF4, CAVIN1, LOX, TAGLN, CKAP4, SCG5, CD34, PDPN, PDGFRA, MAP1B, LUM, MARCKS, ENPEP, CLIP3, COL5A2, COL6A3, HIF1A, GJA1, LDB2, CALD1, RGS16, PHLDB1, TPM1, GNG11, RARRES2, VAV3, SPARC, SEMA3C, FBLN1, COL12A1, C1S, FGF12, MAF, NDUFAF3, MYL9, THBS1, CNN1, PTN, SMTN, IGFLR1, CTSK, CALU, SV2B, SELENOP, C1R, F2R, PLAU, PKIB, CYP1B1, IGFBP7, ADAMTS1, COL4A1, PLAGL1, KCNK2, PECAM1, ISLR, PLAUR, MOXD1, TIMP3, THY1, SERPINH1, FLII, PMP22, ALPK2, VGLL4, TGFBI, THSD7A, TNFRSF11B, BASP1, BST1, MCAM, PDGFRL, DES, COPE, BMP1, MMP11, DAB2, FBN1, EML1, ZNF521, GAS1, SPON1, WDTC1, COL6A1, ECM1, SERPINF1, CNN2, TM7SF3, AEBP1, FILIP1L, CLEC3B, CDH5, PTGIS, FGFR1, ACTN1, EMP3, PLXND1, MXRA5, DMRT2, DKK3, SPOCK1, LOXL2, COL6A2, FBLN2, SERPING1, PLPP2, IGFBP4, BAALC, ST7L, COLEC12, MLLT11, ID3, ITGB5, TIE1, PMEPA1, APOA1, P4HA1, SERPINE1, PSG5, RAB31, PRR16, CXCR4, DPYSL3, CRYAB, VCAN, CFHR1, COL16A1, NOTCH3, LGALS1, PLOD1, JUN, CRISPLD2, FZD7, SRGN, S1PR1, PCOLCE, LMCD1, GSDME, RGS5, INHBA, ACTG2, MYLK, AKR1C1, LRP1, ZEB1, GAS6, ACTA2, COL3A1, PPIC, EGLN3, COL4A2, LTBP1, ALDH1A3, SCG2, KDELR3, CCN2, LRRC32, NBL1, COL18A1, SH3BP4, TMEM47, MRC2, FPR1, PRELP, PAMR1, SPANXA1, ELOA, CDKN1A, VWF, CTSE, CD99, LAMB1, TEK, BGN, LOXL1, THBS2, GJB2, FAP, NNMT, SLIT2, SIRT3, NRN1, NAA11, TENM2, FN1, EDNRA, COL1A1, WWTR1, ADAM9, ADNP, DDR2, AQP1
Column: 41598_2024_85035_MOESM11_ESM.xlsx-Table_S4-ECM_and_Collagen_Signatures_n_225

Genes (1022): SPOCK1, NGF, COL1A2, MUC17, TSPEAR, FGF13, WNT2B, FCN2, S100A7A, CST9, SERPINB3, CLEC1A, PF4V1, CHRDL1, HRG, INS, OTOL1, INHBB, SULF2, NID2, ANOS1, CCL16, MUC5B, ANXA7, CXCL9, OSM, ADAM7, FGF14, PAMR1, NPNT, DMBT1, ADAMTS14, CCL7, FGF8, FBLN2, CSPG4, CRIM1, LGALS2, WNT16, LGALS7, PAPPA2, COL9A2, IGFBP6, CCL11, HYAL4, GPC1, FBLN7, ADAMTS2, MMP12, ITIH2, LOXL3, PLXND1, CLEC12A, FREM2, HBEGF, LEFTY1, FAM20C, SEMA4C, PDGFC, ADAMTS9, FLT3LG, MMP24, IL19, THBS2, VWDE, SPOCK3, SERPINB1, MMP2, KCP, AREG, SEMA3C, CHADL, IFNA16, LGALS1, WNT2, PGF, WIF1, CLEC3B, MXRA5, PLG, ZP2, AEBP1, A2ML1, TNFAIP6, HTRA3, EGLN1, ADAMTSL2, NTNG2, ELSPBP1, IL23A, WNT10A, WFIKKN2, PTN, INSL6, ADAMTS17, S100B, CTSL, S100A9, OGFOD1, ECM1, CLEC9A, ANXA2, ZPLD1, ANGPTL4, MATN3, EPO, SFRP4, CLEC12B, SRPX, ANXA8, SEMA6B, DPT, LAMB4, COL26A1, IGFBP5, MMP26, TNFSF13B, PRSS2, S100A14, SPAM1, ADAMTS19, FGL1, BMP2, IL36B, IHH, VWA1, NTNG1, TNFSF15, CILP2, CXCL3, SERPINA5, GDF10, BMP3, IGFBP2, IFNW1, ZP3, MFGE8, F10, IFNA10, COL6A3, IL25, RSPO1, FBN1, IL11, GH2, IL2, ANGPTL1, TNN, IGFBP1, IL18, BMP4, FGF2, F12, TGM3, IGFBP7, KERA, HABP2, PLXNB1, MATN2, PRG3, C1QTNF9B, PRELP, EGFLAM, ANGPT2, ADAM15, VIT, LAMC2, ANXA3, COL5A1, CSF3, HMSD, CRELD2, MMP8, COLEC12, PODNL1, ADAM17, NTF3, FGF22, SEMA6A, CCN6, PZP, SERPINB8, LGALS13, CBLN3, COL4A3, P4HTM, SEMA4G, CST9L, MATN1, COL15A1, IL12A, CCL1, ADAMTSL1, CLEC4E, MMP28, HAPLN2, LEFTY2, ITLN1, SULF1, AGT, HCFC2, PRG4, CTF1, BGLAP, GH1, SERPINF1, SERPINA3, CLEC10A, WNT7A, IMPG1, COL20A1, ADAMTSL5, MEGF10, IGSF10, SPON2, PODN, TNFSF11, NDNF, CCL3L3, TGM7, NRG1, COL4A1, LTB, COLQ, CCN4, THPO, ADAMTS12, SEMA6C, CHRD, P4HA3, CNTF, FNDC1, P3H1, SEMA3G, SEMA4D, INHBA, LAMA2, EYS, MUC2, MUC21, ADAM28, LIF, CTSO, TGFB3, BMP10, LUM, CXCL13, THSD4, IGFBP3, ANXA13, CST6, SERPINB5, SERPINI2, MST1, VEGFC, LRG1, SERPINB11, ELN, SEMA3B, IL20, FCN1, CTSD, MMP13, NELL2, PIK3IP1, LOX, MMP23B, IFNA4, SERPINB7, C1QL2, PLXNA2, C1QTNF5, SLIT1, LGALSL, PLOD2, S100A13, FGFBP2, SNED1, LGI4, WNT10B, SCUBE2, WNT11, OTOG, FGF21, S100A5, IFNA5, PLXDC2, ANXA11, MFAP3, CST8, NRG3, SERPINA10, CLEC4D, FGF23, SERPINF2, COMP, ARTN, OGFOD2, COL6A6, CXCL11, RPTN, SCUBE1, CCN2, MFAP4, LPA, DCN, MEP1B, XCL1, PLXNB2, ITIH4, ADAM18, CILP, CCL25, FGF9, IL17F, COL18A1, TNFSF10, ADAM9, WNT3, EDA, MSTN, TGM6, MMP15, PF4, PRSS1, VTN, MUC3A, LAMA3, VWC2L, TNR, EDIL3, COL9A1, FNDC7, MUC12, LTBP2, COL14A1, CFC1B, OIT3, LGALS4, IL37, CST5, SDC3, CTSV, CLEC17A, TGM5, SEMA5A, P3H3, FN1, CCL24, EREG, GDF15, VWA2, PARM1, IFNB1, MMP11, WFIKKN1, SLPI, SPARCL1, CLEC2L, ADAMTS10, REG3A, INHA, CTSB, CTSG, GPC6, CCL26, C1QTNF9, DHH, ANXA10, FSTL3, ITIH5, TINAG, MMP19, XCL2, CRNN, REG1B, ADAM10, C1QB, SFTPD, AMBN, CSPG5, C1QL3, IL38, TGM4, COL22A1, VWA3A, CST4, THBS4, CRLF1, SFTPC, LGALS8, GPC4, IFNA14, CRIPTO, MMP27, WNT5B, COL17A1, ADAMTS5, IGF1, CCL22, IFNG, SERPINA12, SEMA5B, CLCF1, CRLF3, LAMC1, COL13A1, SEMA3E, EGFL8, CLEC19A, ABI3BP, ADAMTSL3, LTBP3, MASP2, COL19A1, CRISPLD1, IFNK, ADAMDEC1, PXDN, ZFP91, MUCL1, FAM20B, ACAN, PLOD1, SEMA4B, HTRA4, HMCN2, HGFAC, HRNR, SERPINA11, IL12B, SERPINA2, IL17B, CLEC4A, CFC1, CRHBP, VEGFB, WNT8B, SEMA4F, IGFBP4, MUC4, VEGFD, ST14, CXCL2, WNT4, NODAL, OGN, CCL13, SERPIND1, LTBP1, WNT9A, MMP14, COL21A1, AMH, EBI3, SHH, C1QL1, IFNA21, CSH1, GDF6, IMPG2, CST7, HAPLN4, CLEC7A, IL26, CTSK, CST2, KY, NTN3, GDF7, SDC1, SPARC, GDNF, RSPO4, S100A11, FGFBP3, REG4, TNFSF18, MMP1, MFAP1, P4HA2, P3H2, CPN2, TNFSF9, PSPN, SCUBE3, COL9A3, C1QC, THBS1, TECTA, MUC1, SDC4, ITIH3, IL6, ASPN, VWA7, LGI1, MEPE, CELA3A, GDF5, SRGN, ADAM11, COL4A5, PLXNB3, TGFB1, CXCL14, ELFN2, PCSK5, ANGPT1, LGALS3, CXCL1, ADAM22, LGALS9C, TNF, ZP1, S100Z, MDK, EMILIN2, IL4, IL15, FGF4, IL7, CCL20, NYX, COLEC10, CXCL6, ANXA4, CSH2, IFNA8, IL24, LOXL4, LGI2, PCSK6, LAMA1, IFNA2, GDF1, FBLN1, NELL1, COL6A5, CLEC4M, GPC2, TNFSF4, TGFB2, ADAM33, CLEC18A, SPOCK2, REG3G, TPO, SERPINB6, COL2A1, COL27A1, RELN, ADAM19, VWCE, PLAT, COL8A1, MEGF11, CLEC6A, ISM2, ANGPTL3, SDC2, ADAM30, ANXA1, RSPO3, PI3, MMP7, CLEC2A, FGF6, S100A2, LTA, CRISPLD2, CTSE, TECTB, NRG2, CLEC3A, GREM1, COL8A2, SEMA3F, BMP8B, FST, CLEC18C, ADAMTS13, SERPINE2, CCL19, SERPINE3, VWA5B1, GDF2, NGLY1, ADAMTS3, VEGFA, COL12A1, S100A7, LAMC3, FCN3, POMZP3, SFTPA2, SRPX2, TGFBI, FBLN5, SFRP1, LTBP4, LGALS9B, C1QTNF1, ANGPTL6, ESM1, DSPP, BMP8A, HGF, VCAN, MUC20, COL4A4, AMBP, FGF19, COL7A1, LAMA5, HHIP, COL4A2, CCN1, PAPLN, NID1, LAMB2, IL10, NRG4, CLEC2D, FGL2, FGFBP1, FASLG, SFTPA1, CBLN2, ZP4, MATN4, COL4A6, IL17A, ADAM2, CCL27, FGF18, SMOC2, MGP, MEP1A, S100P, FAM20A, C1QTNF7, HPSE2, IL1RN, CCL4, ADAM21, CTHRC1, FGA, MMRN2, IFNA13, PLXNA1, S100A8, MEGF6, SEMA3A, BDNF, SFTA2, ADAM29, CELA1, ANGPT4, C1QTNF3, COL5A3, SMOC1, C1QTNF6, FBN3, CST1, IL1B, CPAMD8, FRAS1, IGF2, SERPINB4, BCAN, ADAM20, CCL3, CELA3B, C1QL4, SEMA6D, SERPINI1, P4HA1, CLEC11A, SERPINB9, PLXNA4, EMCN, CBLN4, PDGFB, CCL14, ANXA9, GDF3, AGRN, CCL23, INTS6L, NCAN, IL34, FGF12, BSPH1, KNG1, COL6A1, ADAMTS8, LOXL1, PDGFA, GRIFIN, INHBC, HCFC1, CTSH, FREM3, WNT9B, CSF2, PAPPA, SFTPB, VWA5A, CCL8, HAPLN3, S100A12, IFNA6, MMP3, EGLN2, COL23A1, TNXB, TNC, CCL5, CST11, MEGF9, RSPO2, SBSPON, IFNA17, MFAP2, IL17C, CXCL5, FRZB, MUC19, AMELY, CLC, COL28A1, HAPLN1, FGF20, BGN, CSTA, CCL4L2, DMP1, VWC2, BMP1, MUC6, CLEC5A, LAMB3, CTSA, C1QTNF8, FGG, CELA2B, LAMA4, MUC5AC, THBS3, ADAMTS18, ANGPTL2, LGI3, COL6A2, COL11A1, SERPINB2, ITLN2, HYAL3, TIMP4, TGFA, CCL2, USH2A, BMP5, SEMA7A, COLEC11, EMID1, ADAMTS16, TIMP2, MMP20, TINAGL1, IL16, MMP21, KITLG, FBN2, S100A10, BRINP2, PLXNC1, ADAM32, CLEC2B, CLEC4C, F13B, C17orf58, GDF11, CXCL8, WNT1, SERPINH1, CCBE1, COL25A1, LAMB1, S100A16, ADAMTS1, PLXNA3, ADAM12, FLG2, SPON1, BMPER, NRTN, ECM2, MMP10, SERPINB10, CX3CL1, WNT7B, TNFSF13, HTRA1, F9, TGM2, ADAM23, CCN3, CDCP2, LGALS14, ADAM8, S100A4, ITIH1, PRSS3, TMPRSS15, TNFSF8, EGFL7, CHRDL2, OVGP1, CCN5, INS-IGF2, FGF5, IL5, IL13, TLL2, ADAMTS20, BMP15, COL3A1, MMP16, SVEP1, IL22, FMOD, HYAL2, VWA3B, CTSW, CCL21, SLIT2, CLEC4G, HYAL1, TNFSF12, EMILIN3, PRSS12, IFNA7, FGF11, LMAN1, BTC, SPP1, FGF3, FGF1, ADAMTS6, SERPINE1, CCL28, CD109, PRL, ANGPTL5, MMP9, EGFL6, ELFN1, WNT3A, C1QA, COL16A1, MASP1, PCOLCE, FSTL1, SERPINA7, ASTL, S100A3, CTSS, NTN4, CTSF, SERPINA6, HSPG2, MMRN1, GPC5, F13A1, LEP, CHAD, FLG, AMELX, SFRP5, WNT5A, VWF, GLDN, CBLN1, COL5A2, CSTB, CSHL1, CELA2A, SERPINB12, INSL5, CRELD1, EGLN3, IL36A, PLAU, HPSE, TIMP1, VWA5B2, INTS14, OPRPN, OMD, EFEMP1, SERPINA9, IL17D, ADAMTS15, CSTL1, F2, GDF9, IFNA1, PLOD3, ADAMTS7, PXDNL, LGALS12, S100G, MUC7, INSL3, GAS6, HMCN1, IL36RN, ADAMTSL4, BMP7, TIMP3, CTSZ, KAZALD1, CST3, S100A1, S100A6, OPTC, IGFALS, TGM1, IFNE, POSTN, MFAP5, TCHH, PDGFD, C1QTNF2, MUC22, CCL15, LGALS9, BMP6, CSF1, ELANE, INHBE, TCHHL1, TSKU, WNT6, PRG2, F7, MUC16, FNDC8, SEMA4A, NTN5, COCH, TNFSF14, FGF16, CCL17, HPX, IL36G, SERPINA1, IL1A, FGF10, LOXL2, EMILIN1, SFRP2, BRINP3, FGF7, PLXDC1, CTSC, MEGF8, CLEC18B, C1QTNF4, COL11A2, SERPINA4, WNT8A, LMAN1L, COL1A1, IL9, IGFBPL1, MUC15, ANXA6, CXCL12, COL10A1, PPBP, GPC3, SERPINB13, CCL18, A2M, FGB, NTN1, IBSP, EGF, FREM1, SEMA3D, EPGN, SERPINC1, NTF4, FGF17, ISM1, ADIPOQ, ANXA5, SLIT3, IL3, ANXA8L1, ADAMTS4, SERPING1, CXCL10, CD209, CLEC14A, TLL1, ITIH6, MMP17, CLEC4F, EPYC, COL24A1, PCOLCE2, LGALS16, REG1A, ANGPTL7, MUC13, CLEC1B, EFEMP2, MBL2, MMP25
Column: 41598_2024_85035_MOESM11_ESM.xlsx-Table_S5-Matrisome_Signature_n_1026

Genes (24): PDGFRB, PDGFA, THY1, PLAU, CA12, TNC, CTHRC1, FOS, BEX5, CCL2, CTSK, COL6A1, MMP9, SESN2, TMEM156, FGR, FXYD3, COL6A2, GEM, HBA2, TCN1, RAB3B, EGR1, KRT17
Column: 41598_2024_85035_MOESM11_ESM.xlsx-Table_S6-Carcinoma_Associated_Fibroblast_Up_Signatures_n_24

Paper: PMC11842742 (part 2 of 2)
